Paper: PMC7057018
Source: Rummagene, which extracts columns of genes from supplementary tables. Genes are given as human symbols even where the study used another organism, and not in the table's order.

Column: BMRI2020-4951692.nxml--mRNA
Caption: DEMs out of 3280 were upregulated, and the remaining 1700 were downregulated (Figure 1(a), **Table 1**  The top 10 differentially expressed mRNAsUpregulatedSOX11EYA1NUSAP1SIX1TOP2ACOL2A1APBA2ARHGAP11AELOVL2SIX2DownregulatedCLCNKAMFSD4ASLC4A1AQP2GCNT3PTGER1RASD1CLCNKBSLC4A9BSND
Genes (20): APBA2, AQP2, ARHGAP11A, BSND, CLCNKA, CLCNKB, COL2A1, ELOVL2, EYA1, GCNT3, NUSAP1, PTGER1, RASD1, SIX1, SIX2, SLC4A1, SLC4A9, SLC60A1, SOX11, TOP2A
